Paper: PMC12504527
Gene lists read by software from the paper's tables and supplementary files (Rummagene). Names were converted to human gene symbols, whatever the organism studied; row order is not kept.

Column: 41467_2025_63952_MOESM3_ESM.xlsx-Sheet1-Unnamed_4; 41467_2025_63952_MOESM3_ESM.xlsx-Sheet1-Unnamed_5
Genes (82): LGALS3 JAG1 IQGAP1 BST2 ST3GAL1 RFTN1 AHR GDF3 SLAMF7 C19orf38 ST8SIA4 DNASE1L1 QPCT CA9 TRPS1 MPP1 GSN CD36 PLA2G7 STOM XDH MOB3B MMP14 PTGER4 GRAP2 APOBEC1 STAP1 CXCR4 MRC1 ANPEP KCNAB2 SASH1 RAB7B MS4A4A DACH1 SIGLEC1 MSR1 CLEC12A ARHGAP6 GAPT ACP5 IQGAP2 FAM110B ADAM19 CD93 MYOF REPS2 MGST1 PLBD1 KLRK1 FGL2 TSKU NLRC4 PTPN22 MS4A7 PGAP6 VILL PLXND1 SPIC SESTD1 PSTPIP2 RGS18 MDFIC ITGA4 ANTXR2 PLXNC1 AOAH TMEM51 XYLT1 TGFBI SLC1A5 SGSH BCAR3 RAP2B LGALS1 ARHGAP15 CYBB MYO5A ZDHHC23 TLR8 RUNX3 METRNL
